Paper: PMC11675050
Gene lists read by software from the paper's tables and supplementary files (Rummagene). Names were converted to human gene symbols, whatever the organism studied; row order is not kept.

Column: main.nxml-Table_2-Gene
Genes (17): ATP7B, BRCA2, BTD, DSG2, FBN1, GAA, GLA, KCNQ1, LDLR, MSH6, MUTYH, MYBPC3, PALB2, PTEN, TNNI3, TNNT2, TTN

Column: main.nxml-Table_3-Gene
Genes (13): ATP7B, CFTR, DUOX2, G6PD, GALC, GALT, GJB2, HBB, PAH, PTS, SLC25A13, SLC26A4, VPS13B

Column: mmc1.docx-1-Gene
Genes (5): HLA-A, HLA-B, HLA-C, HLA-DPB1, HLA-DRB1

Column: mmc1.docx-2-Gene
Genes (7): CYP2A6, CYP2B6, CYP2C19, CYP2C9, CYP2D6, CYP3A4, CYP3A5

Column: mmc1.docx-7-Gene
Genes (5): CACNA1B, OPN1MW, SERPINB7, SLC25A13, TTLL5
